Gene lists read by software from the paper's tables and supplementary files (Rummagene). Names were converted to human gene symbols, whatever the organism studied; row order is not kept.

Genes (44): ANLN, AURKA, BUB1B, CBFB, CCNA2, CCNB2, CCNE1, CDC20, CDC45, CDCA3, CEL, CENPA, CENPP, CHAF1B, CKAP2, DCK, DEPDC1B, DLGAP5, DTL, FANCI, FEN1, FOXM1, GALE, HASPIN, INCENP, KIF4A, KNL1, MYBL2, NCAPD2, NEK2, NUF2, PKMYT1, PRC1, RACGAP1, RAD51, RRM2, SHCBP1, SPAG5, SYNCRIP, TK1, TPX2, TTK, UBE2S, UHRF1
Column: pone.0095481.s004.docx-0-UP-REGULATED_GENES_n_450
Caption: 450 up-regulated. The complete list of DEGs and corresponding FC is reported in Tables S3–**S4**  Up-regulated genes (n = 450) in undifferentiated reference samples and corresponding –fold changes (FC). The table describes the list of the entire set of up-regulated genes (n = 450), obtained through the comparison of differentiated and undifferentiated reference samples transcriptome. The –fold change for each probe is also reported.(DOCX)  Click here for additional data file

Genes (48): AFG2B, ANLN, AURKB, BRCA2, CCNE1, CDC6, CDCA2, CENPH, CEP76, DIAPH3, ECT2, ENO3, ESCO2, FOXM1, GMNN, HMGB3, KIF15, KIF18A, KIF2C, KIFC1, KNL1, MAD2L1, MAPK6, MCM10, MCM3, MCM5, MCM6, MMD, MTHFD2, NDC80, NEK2, NSD2, NUP210L, ORC6, P2RX3, PBK, PLK1, PLK4, POLA2, POLE, PSMC3IP, RHOH, SPC25, TIAM2, TK1, TOP2A, UCHL1, VRK1
Column: pone.0095481.s004.docx-0-UP-REGULATED_GENES_n_450_2

Genes (16): ATP5F1B, CCNB2, CDC20, CDCA8, CENPP, FEN1, FOXM1, GSN, HPRT1, KPNA2, NUF2, NUSAP1, PRC1, RAD51, TMBIM4, UBE2S
Column: pone.0095481.s006.docx-0-Gene; pone.0095481.s005.docx-0-Gene
Caption: (except for centromere protein P (CENPP), characterized by a dynamic range of 6 cycles: **Table S6**  qPCR assay parameters: primer concentration, efficiency, error value and dynamic range. The table defines the main features of qPCR assays obtained during their setting up. In particular primer concentration and efficiency, error value and dynamic range are reported.(DOCX)  Click here for additional data file

Genes (16): ABHD14B, ADAMTSL3, BAIAP2, BLNK, C1S, CRIM1, FRMD3, ITIH5, JAZF1, MAPK8IP1, PEPD, SBF2, SERPINB8, TIMP3, TSPAN13, TWIST1
Column: pone.0095481.s003.docx-0-DOWN-REGULATED_GENES_n_147_8
Caption: and 450 up-regulated. The complete list of DEGs and corresponding FC is reported in **Tables S3**  Down-regulated genes (n = 147) in undifferentiated reference samples and corresponding –fold changes (FC). The table describes the list of the entire set of down-regulated genes (n = 147) obtained through the comparison of differentiated and undifferentiated reference samples transcriptome. The –fold change for each probe is also reported.(DOCX)  Click here for additional data file

Paper: PMC3991658
